Paper: PMC11263663
Source: Rummagene, which extracts columns of genes from supplementary tables. Genes are given as human symbols even where the study used another organism, and not in the table's order.

Column: mmc5.xlsx-Table_S2-Genes
Genes (16): PRKCD CTF1 E2F1 GHR IL7 PTK2B FAS MTOR SSTR3 GHRHR PCK1 HSPD1 WRN PPP1CA CLU MSRA
